Gene lists read by software from the paper's tables and supplementary files (Rummagene). Names were converted to human gene symbols, whatever the organism studied; row order is not kept.

Genes (11): GAPDH GID4 KLF6 MITF NFIA PAN3 RALGPS2 SATB1 SOX5 STRN XKR6
Column: IJPH-51-2706.nxml--Unnamed_0
Caption: to U6 or β-actin. The primer sequences used in the study are listed in **Table 2**  Primer sequences of genes in RT-qPCR assayMITFTyrosinaseTRP1TRP2PPP1R3B,RALGPS2PAN3SOX5XKR6KLF6STRNGID4SATB1NFIAmiR-21-5pGAPDHU6

Paper: PMC9874198
